Paper: PMC8863469
Source: Rummagene, which extracts columns of genes from supplementary tables. Genes are given as human symbols even where the study used another organism, and not in the table's order.

Column: JIR2022-1433323.nxml--Targeted-ROS_regulator
Caption: were the targets of RNA methylation regulators in human cell studies as shown in **Table 5**  The reactive oxygen species (ROS) regulators were the targets of RNA methylation regulators in human cell studies. TREW (Target of m6A Readers, Erasers, and Writers) was downloaded from Met-DB v2.0 (MeT-DB V2.0: the Methyl Transcriptome DataBase Version 2.0 http://180.208.58.19/metdb_v2/html/index.php PMID: 29126312). 165 ROS regulators were examined, and the result showed 18 ROS regulators (F2RL1, PDK4, TIGAR, BCL2, SESN2, GNAI2, DDIT4, SH3PXD2A, FOXM1, AATF, TGFB1, TSPO, G6PD, GNAI3, and CYP1B1) were modulated by writers KIAA1429, METTL14, METTL3, and WTAP (several ROS regulators were modulated in more than one position in the chromosome or by more than one RNA methylation regulator). The deficiencies of writers (KIAA1429, METTL14, METTL3, and WTAP) can downregulate the m6A modification of ROS regulators (p adj < 0.05)F2RL1PDK4TIGARBCL2SESN2GNAI2DDIT4SH3PXD2AFOXM1AATFTGFB1TSPOG6PDGNAI3CYP1B1
Genes (15): AATF BCL2 CYP1B1 DDIT4 F2RL1 FOXM1 G6PD GNAI2 GNAI3 PDK4 SESN2 SH3PXD2A TGFB1 TIGAR TSPO
